Source: Rummagene, which extracts columns of genes from supplementary tables. Genes are given as human symbols even where the study used another organism, and not in the table's order.

Genes (686): A1BG, A2M, ACLY, ACMSD, ACP1, ACTB, ACTBL2, ACTG1, ACTN1, ACTN4, ACTR2, ACTR3, ADAMDEC1, ADAMTSL2, ADAMTSL4, ADD1, ADGRF5, ADH4, ADH5, ADIPOQ, ADISSP, AFM, AGT, AHSG, AK1, AKAP8L, ALB, ALDOA, ALDOC, ALOX12, ALPK3, AMBP, ANG, ANGPTL3, ANGPTL6, ANK1, ANO6, ANXA11, APCS, APMAP, APOA1, APOA2, APOA4, APOA5, APOB, APOC1, APOC3, APOC4, APOD, APOE, APOF, APOH, APOL1, APOM, APP, ARF4, ARF6, ARHGAP18, ARHGAP45, ARHGAP6, ARHGDIB, ARL6IP5, ARPC1B, ARPC2, ARPC3, ARPC5, ASPN, ATP13A1, ATP1A1, ATP2A2, ATP2A3, ATP5F1A, ATP5F1B, AZGP1, B2M, BANF1, BCAP31, BEX5, BID, BIN2, BLVRB, BMP1, BRK1, BTD, BTK, C1QA, C1QB, C1QC, C1R, C1S, C1orf56, C2, C3, C4A, C4B, C4BPA, C4BPB, C5, C6, C6orf120, C7, C8A, C8B, C8G, C9, CALD1, CALR, CALU, CAND1, CANX, CAP1, CAPN1, CAPNS1, CAPZA1, CAPZA2, CAPZB, CAT, CAVIN2, CCL18, CCT2, CCT3, CCT4, CCT6A, CCT7, CCT8, CD14, CD226, CD36, CD44, CD47, CD5L, CD63, CD9, CD93, CD99, CDC37, CDC42, CDC42BPB, CDH1, CDH11, CDH13, CDH5, CDH6, CDHR2, CDKL3, CDKN3, CETP, CFB, CFD, CFH, CFI, CFL1, CFP, CHAD, CHGA, CIRBP, CKAP5, CLEC11A, CLEC12A, CLEC3B, CLIC1, CLTC, CLU, CMTM5, CNDP1, CNN2, COL18A1, COL6A1, COL6A3, COLEC10, COLEC11, COMP, COPE, COPS3, CORO1A, CORO1C, CP, CPB2, CPN1, CPN2, CRLF3, CRP, CRTAC1, CS, CSF1, CSF1R, CSPG4, CSRP1, CST3, CTSH, CTSS, CTTN, CUL4A, CYB5R3, CYFIP1, DACT1, DAG1, DARS1, DBN1, DBNL, DCD, DCTN2, DIAPH1, DKK3, DMKN, DMTN, DNAH8, DNM1L, DOK2, DOK3, DPYSL2, DSC1, DSC2, DSG2, DSTN, DTD1, DUSP3, ECM1, EEF1B2, EEF1D, EEF1G, EFEMP1, EHD1, EHD3, EIF4G2, EIF5A, ELF2, EMILIN1, ENDOD1, ENO1, ENO2, ENPP2, ERP44, ESAM, ESYT1, ETF1, ETFA, F10, F11, F12, F13A1, F13B, F2, F5, F7, F8, F9, FBLN1, FBLN2, FBLN5, FCER1G, FCN2, FCN3, FERMT3, FGA, FGB, FGFR1, FGG, FGL1, FHL1, FHOD1, FKBP3, FLNA, FLT4, FN1, FYB1, G6PD, GANAB, GAPDH, GC, GCG, GET3, GMPR, GNAI2, GNAZ, GNB1, GOLM1, GP1BA, GP1BB, GP5, GP6, GP9, GPD2, GPLD1, GPX1, GPX3, GSN, GSTK1, GSTO1, GSTP1, H4C1, HABP2, HADHA, HBB, HCLS1, HERC1, HERC2, HGFAC, HK1, HLA-B, HLA-C, HNRNPA2B1, HNRNPK, HP, HPR, HPSE, HPX, HRG, HSD17B4, HSP90AA1, HSP90AB1, HSP90B1, HSPA1A, HSPA5, HSPA8, HSPA9, HSPB1, HSPD1, HSPG2, HTRA1, HYOU1, ICAM2, IDH2, IGFALS, IGFBP1, IGFBP2, IGFBP3, IGFBP5, IGFBP6, IGFBP7, IGL, ILF2, ILK, INF2, IPO5, IQGAP2, ITGA2, ITGA2B, ITGA6, ITGB1, ITGB3, ITIH1, ITIH2, ITIH3, ITIH4, JCHAIN, KIAA0513, KIF21B, KIF2A, KLKB1, KNG1, KPNB1, KRT1, KRT10, KRT14, KRT16, KRT17, KRT2, KRT5, KRT6A, KRT6C, KRT9, KRTDAP, LAMB1, LAMC1, LASP1, LBP, LCP1, LCP2, LDHA, LDHB, LDLR, LECT2, LGALS3BP, LGALS7, LGALSL, LIMS1, LINS1, LMAN2, LMNB1, LOC102724971, LPA, LPL, LRP1, LRRC59, LTBP1, LUM, LY6G6F, LYN, LYZ, M6PR, MADCAM1, MAN1A1, MANF, MAPK14, MAPK1IP1L, MAPRE1, MAPRE2, MASP1, MASP2, MBL2, MDH2, ME2, MEX3B, MGAT1, MGLL, MGP, MMP2, MMRN1, MPO, MPP1, MSH4, MSN, MT-CO2, MTPN, MYH14, MYH9, MYL6, MYL9, MYLK, NACA, NAP1L1, NAP1L4, NAPA, NARF, NCAM1, NCKAP1, NEO1, NEXN, NID1, NID2, NME1, NRBP1, NRP1, NRP2, NSFL1C, NUCB1, OIT3, OLA1, OMD, ORM1, ORM2, OSTF1, P4HB, PACSIN2, PAM, PARVB, PCBP1, PCDH12, PCOLCE, PCSK9, PCYOX1, PDAP1, PDCD10, PDCD6, PDIA3, PDIA4, PDIA5, PDIA6, PDLIM1, PDLIM7, PECAM1, PEF1, PFKP, PFN1, PGLYRP2, PGRMC1, PI16, PIGR, PIP4K2A, PKM, PLEC, PLEK, PLG, PLTP, PLXDC1, PLXDC2, PLXNB1, PON1, PON3, POSTN, PPBP, PPIA, PPIB, PPM1A, PPM1F, PPP1R14A, PPP1R7, PPP2R5C, PRAP1, PRDX1, PRDX2, PRDX3, PRDX4, PRDX5, PRDX6, PRG2, PRG4, PRKAR1A, PRKCB, PRKCSH, PRNP, PROC, PROS1, PROZ, PSMA1, PSMA2, PSMA3, PSMA5, PSMA6, PSMB2, PSMB3, PSMB4, PSTPIP2, PTBP1, PTGS1, PTPN12, PTPN18, PTPN6, PTPRG, PTPRJ, PTX3, QSOX1, RAB10, RAB14, RAB27B, RAB6B, RAB7A, RAB8A, RAB8B, RAC1, RALB, RAN, RARRES2, RASA3, RASGRP2, RBP4, RCN1, RDH11, RELN, REV3L, RGS18, RNASE4, ROCK2, RPLP0, RPN1, RPN2, RSU1, RTN3, RTN4, RTRAF, RYR2, S100A8, S100A9, SAA1, SAA2, SAR1A, SBSN, SCGB3A1, SCYL3, SELENOP, SELL, SELP, SERPINA1, SERPINA10, SERPINA11, SERPINA3, SERPINA4, SERPINA5, SERPINB1, SERPINC1, SERPIND1, SERPINE1, SERPINF1, SERPINF2, SERPING1, SERPINH1, SH3GLB1, SHBG, SIGLEC16, SKAP2, SLC2A1, SLC4A1, SMC4, SNAP23, SNCA, SND1, SNX3, SOD2, SOD3, SPARC, SPARCL1, SPP1, SPP2, SPTB, SPTBN1, SRC, SRGN, SSC5D, SSR4, ST6GAL1, STIM1, STIP1, STK4, STOM, STRAP, STX11, STXBP2, SUSD5, SVEP1, SYK, SYNCRIP, SYTL4, TAGLN2, TAOK1, TAOK3, TBXAS1, TCN2, TCP1, TF, TFRC, TGFB1, TGFB1I1, TGFBI, THBS1, THBS2, THBS4, TJP2, TKT, TLN1, TMOD3, TMSB10, TMSB4X, TNC, TNFAIP8, TNXB, TPI1, TPM1, TPM2, TPM3, TPM4, TPT1, TREML1, TSKU, TST, TTN, TTR, TUBA1B, TUBA1C, TUBA4A, TUBA8, TUBB, TUBB1, TUBB6, TUFM, TWF2, TXN, TXNDC15, TXNDC5, TXNL1, UNC13D, VASP, VCAM1, VCAN, VCL, VCP, VDAC1, VDAC2, VDAC3, VIL1, VIM, VTN, VWF, WAS, WDR1, WDR44, WIPF1, YARS1, YWHAB, YWHAE, YWHAG, YWHAH, YWHAQ, YWHAZ, ZSWIM9, ZYX
Column: 41467_2020_17033_MOESM3_ESM.xlsx-Sheet1-Unnamed_6
Caption: initial NPs to interrogate the complex proteome of blood plasma (Fig. 3, Supplementary Data **1**)  Supplementary Data 1

Genes (334): A1BG, A2M, ABI3BP, ADA2, ADAMTSL2, ADGRF5, ADIPOQ, AFM, AGT, AHSG, ALB, ALDOA, ALDOC, AMBP, ANG, ANGPTL3, ANGPTL6, ANTXR1, ANTXR2, APCS, APMAP, APOA1, APOA2, APOA4, APOA5, APOB, APOC1, APOC3, APOC4, APOD, APOE, APOF, APOH, APOL1, APOM, ATAD2, ATF6B, AZGP1, B2M, BLVRB, BMP1, BTD, C16orf46, C1QA, C1QB, C1QC, C1R, C1S, C1orf56, C2, C3, C4A, C4B, C4BPA, C4BPB, C5, C6, C7, C8A, C8B, C8G, C9, CALR, CAMP, CANX, CCDC122, CCDC126, CCL14, CCL18, CD14, CD44, CD5L, CDH1, CDH11, CDH13, CDH5, CDH6, CENPE, CEP290, CETP, CFB, CFD, CFH, CFHR3, CFHR5, CFI, CFP, CHAD, CHGA, CLEC3B, CLSTN1, CLU, CNDP1, COL18A1, COL6A3, COLEC10, COLEC11, COMP, CP, CPB2, CPN1, CPN2, CRP, CRTAC1, CSF1, CST3, CUBN, DMKN, DPT, DSC2, DSC3, DSG2, ECM1, EFEMP1, ENO1, ENPP2, EXT1, EXT2, F10, F11, F12, F2, F5, F7, F8, F9, FAM20C, FBLN1, FBLN5, FBN1, FCGBP, FCN3, FER1L6, FGA, FGB, FGFBP2, FGFR1, FGG, FGL1, FLT4, FN1, G6PD, GANAB, GAPDH, GC, GLIPR2, GOLM1, GP1BA, GPLD1, GPNMB, GPX3, GSN, HABP2, HEG1, HERC1, HERC2, HGFAC, HP, HPR, HPX, HRG, HSP90AA1, HSP90B1, HSPA5, HSPG2, HYOU1, IGFALS, IGFBP2, IGFBP3, IGFBP5, IGFBP6, IGFBP7, IGL, IGLL1, INHBE, ITIH1, ITIH2, ITIH3, ITIH4, ITM2B, KLKB1, KNG1, KRT1, KRT10, KRT13, KRT2, KRT4, KRT5, KRT6B, KRT9, KRTDAP, LAMA2, LAMC1, LBP, LCP1, LECT2, LEPR, LGALS3, LGALS3BP, LIPC, LMAN2, LMNB1, LPA, LPL, LRP1, LTF, LUM, LYZ, MADCAM1, MAN1A1, MARCKS, MARCO, MASP1, MASP2, MBL2, MGAT1, MGP, MINPP1, MMP2, MPO, MSN, MST1, MYH9, NCAM1, NEO1, NID1, NOTCH3, NRP1, NRP2, NUCB1, OIT3, OMD, ORM1, ORM2, P4HB, PAM, PAPLN, PCDH12, PCDH18, PCOLCE, PCOLCE2, PCSK9, PCYOX1, PDIA3, PEBP4, PGLYRP2, PI16, PIGR, PKM, PLA1A, PLA2G7, PLG, PLTP, PLXDC1, PLXDC2, PLXNB1, PON1, PON3, POSTN, PPBP, PRAP1, PRG2, PRG4, PRKCSH, PROC, PROS1, PROZ, PSMA5, PTPRG, PTPRS, PZP, QSOX1, RARRES2, RBP4, RELN, REV3L, RNASE4, RNF40, S100A8, S100A9, SAA1, SAA2, SBSN, SCGB3A1, SCGB3A2, SELENOP, SELL, SELPLG, SERPINA1, SERPINA10, SERPINA11, SERPINA3, SERPINA4, SERPINA5, SERPINB8, SERPINC1, SERPIND1, SERPINF1, SERPINF2, SERPING1, SFTPB, SHBG, SIGLEC16, SIPA1L3, SMC4, SOD3, SPARCL1, SPP1, SPP2, SSC5D, STAB1, SUSD5, SVEP1, TCF20, TF, TFRC, TGFBI, TGOLN2, THBS1, THBS3, THBS4, TIMP1, TIMP2, TMEM191B, TNC, TNXB, TSKU, TTN, TTR, VCAN, VPS13A, VTN, VWF, YWHAZ
Column: 41467_2020_17033_MOESM4_ESM.xlsx-Sheet1-Unnamed_6
Caption: (S100a8/9) (concentrations determined by ELISA: 3.3, 49, 8.9, and 8.9 ng/ml, respectively) and observed R**2**  Supplementary Data 2

Genes (1079): A1BG, A2M, ABCF1, ABHD11, ABHD16A, ABI1, ABI3BP, ABRACL, ACAA1, ACADL, ACADVL, ACAN, ACLY, ACO2, ACP1, ACP5, ACTB, ACTBL2, ACTG1, ACTN1, ACTN3, ACTN4, ACTR1A, ACTR2, ACTR3, ADA2, ADAM10, ADAMDEC1, ADAMTSL4, ADD1, ADD3, ADH4, ADH5, ADIPOQ, AFM, AGFG1, AGPAT1, AGRN, AGT, AHSG, AIFM1, AK1, AK2, AKAP12, AKAP19, AKR7A2, ALAD, ALB, ALDH16A1, ALDOA, ALDOC, ALOX12, AMBP, AMPD2, ANG, ANGPTL3, ANGPTL6, ANK1, ANO6, ANPEP, ANTXR1, ANTXR2, ANXA1, ANXA7, AP1B1, AP3D1, APCS, APLP1, APLP2, APMAP, APOA1, APOA2, APOA4, APOA5, APOB, APOBR, APOC1, APOC3, APOC4, APOD, APOE, APOF, APOH, APOL1, APOM, APP, APRT, AQP1, ARAP1, ARCN1, ARF4, ARF5, ARF6, ARHGAP1, ARHGAP18, ARHGAP45, ARHGAP6, ARHGDIB, ARL6IP5, ARPC1B, ARPC2, ARPC3, ARPC5, ARRB1, ASAP1, ASAP2, ASL, ASPN, ATAD2, ATF6B, ATG3, ATL1, ATL3, ATP13A5, ATP2A2, ATP2A3, ATP2C1, ATP5F1A, ATP5F1B, ATP5F1D, ATP5MG, ATP5PB, ATP5PD, ATP5PO, ATP6AP2, ATP6V1A, ATRN, ATXN3, AZGP1, B2M, BANF1, BCAP31, BCHE, BDNF, BGN, BIN2, BLVRB, BMP1, BPI, BPIFB1, BSG, BTD, BTF3L4, BTK, C16orf46, C19orf33, C1QA, C1QB, C1QBP, C1QC, C1R, C1RL, C1S, C1orf56, C2, C3, C4A, C4B, C4BPA, C4BPB, C5, C6, C7, C8A, C8B, C8G, C9, CA1, CA2, CA6, CAB39, CACYBP, CALD1, CALR, CALU, CAMK1, CAMP, CAND1, CANX, CAP1, CAPN1, CAPN2, CAPNS1, CAPZA1, CAPZA2, CAPZB, CASQ1, CASS4, CAT, CAVIN2, CCDC122, CCDC126, CCDC80, CCL14, CCL18, CCL5, CCN2, CCT2, CCT3, CCT4, CCT5, CCT6A, CCT7, CCT8, CD14, CD151, CD226, CD248, CD34, CD36, CD44, CD47, CD5L, CD63, CD84, CD9, CD99, CDC42, CDC42BPB, CDH1, CDH13, CDH19, CDH5, CDH6, CDHR2, CEMIP, CENPE, CEP290, CERS2, CETP, CFB, CFD, CFH, CFHR1, CFHR2, CFHR3, CFHR5, CFI, CFL1, CFP, CHAD, CHGA, CHGB, CHI3L1, CHID1, CHMP6, CILP, CIRBP, CKAP5, CKM, CLDN5, CLEC11A, CLEC1B, CLEC3B, CLIC1, CLINT1, CLTA, CLTC, CLU, CMIP, CMPK1, CMTM5, CNDP1, CNDP2, CNN2, CNP, CNST, COL12A1, COL14A1, COL18A1, COL6A1, COL6A3, COLEC10, COLEC11, COMP, COPA, COPB1, COPG1, COPS2, COPS3, COPS7B, CORO1A, CORO1B, CORO1C, COX4I1, COX5A, COX5B, COX7A2, CP, CPB2, CPN1, CPN2, CPT1A, CRKL, CRP, CRTAC1, CS, CSF1, CSRP1, CST3, CTSA, CTSF, CTSH, CTSS, CTTN, CUL5, CXCL12, CYB5B, CYB5R3, CYFIP1, CYFIP2, DAAM1, DAD1, DARS1, DBN1, DBNL, DCD, DCN, DCTN2, DECR1, DENND1C, DENR, DHRS7, DHRS7B, DIAPH1, DKK3, DLST, DMKN, DMTN, DNAJC3, DNM1L, DNM2, DNM3, DOK2, DOK3, DPT, DPYSL2, DSC1, DSC3, DSTN, DTD1, DUSP3, ECH1, ECM1, ECM2, EEF1B2, EEF1D, EEF1G, EFEMP1, EFEMP2, EHD1, EHD3, EHD4, EIF2S1, EIF2S2, EIF4E, EIF4H, EIF5, EIF5A, ELOVL7, EMD, EMILIN1, ENDOD1, ENO1, ENO2, ENPP2, ENSA, EPB41, EPB42, EPS15, EPS15L1, ERBIN, ERN1, ESAM, ESD, ESYT1, ESYT2, ETF1, ETFA, EZR, F10, F11, F11R, F12, F13A1, F13B, F2, F5, F7, F8, F9, FAM120B, FAM162A, FAM177A1, FAM20C, FASN, FAT1, FBLN1, FBLN5, FBN1, FBXO7, FCER1G, FCN1, FCN2, FCN3, FER1L6, FERMT3, FETUB, FGA, FGB, FGFBP2, FGFR1, FGG, FGL1, FGL2, FHL1, FHOD1, FKBP3, FLG2, FLII, FLNA, FLOT1, FLOT2, FMOD, FN1, FYB1, FYN, G6PD, GANAB, GAPDH, GAS6, GATD3, GC, GCG, GCLM, GEN1, GET3, GFUS, GIT1, GLIPR2, GMPR, GNA13, GNAI2, GNAQ, GNAZ, GNB1, GNG11, GNPTG, GOLIM4, GOLM1, GP1BA, GP1BB, GP5, GP6, GP9, GPD2, GPLD1, GPSM3, GPT, GPX1, GPX3, GRHPR, GSN, GSR, GSTK1, GSTO1, GSTP1, GSTT1, GYPC, H4C1, HABP2, HADH, HADHA, HADHB, HAGH, HARS1, HBB, HBD, HCLS1, HERC1, HERC2, HGFAC, HK1, HLA-A, HLA-B, HLA-C, HLA-G, HMGB2, HNRNPK, HP, HPR, HPRT1, HPSE, HPX, HRG, HRNR, HSD17B10, HSD17B4, HSP90AA1, HSP90AB1, HSP90B1, HSPA4, HSPA5, HSPA8, HSPA9, HSPB1, HSPD1, HSPE1, HSPG2, HTRA1, HYOU1, ICAM2, IDH1, IDH2, IGFALS, IGFBP2, IGFBP3, IGFBP4, IGFBP5, IGFBP6, IGFBP7, IGL, IGLL1, IHH, IL33R, IL7R, ILK, INF2, INHBC, INHBE, IPO5, IPO7, IQGAP2, ISOC1, ITGA2, ITGA2B, ITGA6, ITGB1, ITGB3, ITGB6, ITIH1, ITIH2, ITIH3, ITIH4, ITM2B, JAM3, KALRN, KARS1, KATNAL2, KCNIP3, KCTD12, KDELR2, KIAA0513, KIF21B, KIF2A, KLC1, KLHDC4, KLKB1, KNG1, KPNB1, KRAS, KRT1, KRT10, KRT2, KRT5, KRT9, KRTDAP, LAMA2, LAMB1, LAMC1, LAMP1, LAMTOR5, LAP3, LASP1, LAT, LBP, LCAT, LCP2, LDHA, LDHB, LDLR, LECT2, LEP, LFNG, LGALS1, LGALS3BP, LGALSL, LHFPL2, LIMS1, LMAN2, LOC102724971, LPA, LPL, LPP, LRBA, LRG1, LRP1, LRRC47, LRRC59, LRRFIP1, LRRFIP2, LRRTM2, LSR, LTA4H, LTBP1, LTBP2, LTF, LUM, LY6G6F, LYN, LYZ, M6PR, MADCAM1, MAN1A1, MAN2A1, MANF, MAOB, MAP2K3, MAPRE1, MAPRE2, MARCO, MASP1, MASP2, MAVS, MB, MBL2, MCTS1, MCU, MDH2, ME2, MED1, MESD, MGAT1, MGP, MIA3, MINDY1, MINPP1, MLEC, MMP19, MMP2, MMP3, MMRN1, MNDA, MPO, MPP1, MPST, MSN, MT-CO2, MTHFD1, MTPN, MXRA5, MYBBP1A, MYCT1, MYH10, MYH14, MYH9, MYL6, MYL9, MYLK, NACA, NAP1L1, NAP1L4, NAPA, NBEAL2, NCAM1, NCK2, NCKAP1, NCKAP1L, NDUFA13, NEK9, NEO1, NEXN, NHERF1, NID1, NID2, NIPSNAP3A, NNT, NPNT, NRP1, NRP2, NUCB1, OAF, OGN, OIT3, OLA1, OMD, ORM1, ORM2, OSTF1, OXCT1, OXSR1, P4HB, PA2G4, PABPC1, PACSIN2, PADI4, PAM, PAPLN, PARVB, PCDH12, PCMT1, PCOLCE, PCOLCE2, PCSK6, PCSK9, PCYOX1, PDAP1, PDCD10, PDCD6, PDE5A, PDHB, PDIA3, PDIA4, PDIA5, PDIA6, PDLIM1, PDLIM5, PDLIM7, PEBP4, PECAM1, PEF1, PFKP, PFN1, PGD, PGK1, PGLYRP2, PGM1, PGM2, PGRMC1, PHB1, PHB2, PIGR, PIK3CA, PIN1, PIN4, PIP4K2A, PIP4K2B, PKM, PLA1A, PLA2G7, PLAT, PLCB3, PLCG2, PLEC, PLEK, PLEKHO2, PLG, PLIN1, PLP2, PLTP, PLXDC1, PLXNB1, PMVK, PNP, PON1, PON3, POSTN, PPBP, PPIA, PPIB, PPID, PPIF, PPM1F, PPP1R12A, PPP1R14A, PPP1R7, PPP2R1A, PPP2R5C, PRAP1, PRDX1, PRDX2, PRDX3, PRDX4, PRDX5, PRDX6, PRG2, PRG4, PRKACA, PRKACB, PRKAR1A, PRKAR2B, PRKCB, PRKCD, PRKCSH, PRNP, PROC, PROS1, PROZ, PSMA2, PSMA3, PSMA4, PSMA5, PSMA6, PSMA7, PSMB1, PSMB2, PSMB4, PSMC1, PSMC3, PSMC4, PSTPIP2, PTBP1, PTGDS, PTGES3, PTGS1, PTPN1, PTPN12, PTPN6, PTPRB, PTPRC, PTPRJ, PTPRS, PTPRZ1, PTX3, PXDN, PYGB, PZP, QSOX1, RAB10, RAB14, RAB1A, RAB21, RAB27B, RAB2A, RAB32, RAB5C, RAB6B, RAB7A, RAB8A, RAB8B, RAC1, RALB, RAN, RANBP1, RAP1A, RAP1B, RAP1GAP2, RAP2B, RARRES2, RASA3, RASGRP2, RBP4, RCN1, RDH11, RDX, REG4, RELN, REV3L, RGCC, RGS10, RGS18, RHAG, RNASE1, RNASE3, RNASE4, RNASE6, RNH1, ROCK2, RPLP2, RPN1, RPN2, RPS7, RSU1, RTN3, RTN4, RYR2, S100A12, S100A4, S100A8, S100A9, SAA1, SAA2, SACM1L, SBDS, SBSN, SCAMP2, SCGB3A1, SCGB3A2, SDC1, SDC4, SDF4, SEC22B, SELENOP, SELL, SELP, SELPLG, SERPINA1, SERPINA10, SERPINA3, SERPINA4, SERPINA5, SERPINA6, SERPINA7, SERPINB1, SERPINC1, SERPIND1, SERPINE1, SERPINE2, SERPINF1, SERPINF2, SERPING1, SFN, SFTPB, SGSM2, SH3BGRL2, SH3BP2, SHBG, SIGLEC16, SIRT3, SKAP2, SLC25A3, SLC25A5, SLC25A6, SLC2A1, SLC44A1, SLC44A2, SLC4A1, SLC9A9, SMC4, SMIM1, SNAP23, SNCA, SND1, SNTB1, SNX2, SNX3, SOD2, SOD3, SOS1, SPARC, SPARCL1, SPINK5, SPON1, SPP1, SPP2, SPTA1, SPTB, SPTBN1, SPTBN2, SRC, SRGN, SSC5D, SSR4, ST6GAL1, ST8SIA4, STAB1, STAT3, STC2, STIM1, STIP1, STK24, STK39, STOM, STT3A, STX11, STX7, STXBP2, STXBP3, SUSD5, SVEP1, SVIP, SYK, SYNCRIP, SYTL4, TAGLN2, TALDO1, TAOK1, TAOK3, TAPBP, TARS1, TBXAS1, TCN2, TCP1, TF, TFPI, TFRC, TGFB1, TGFB1I1, TGFBI, THBS1, THBS3, THBS4, TIMP1, TIMP2, TIMP3, TJP2, TKT, TLN1, TMBIM1, TMED10, TMED2, TMED4, TMED9, TMEM109, TMEM40, TMOD3, TMSB4X, TMT1A, TMX1, TNC, TNFAIP8, TNXB, TOR4A, TPD52L2, TPI1, TPM1, TPM3, TPM4, TPP1, TPP2, TREML1, TRIM23, TRIM25, TRIM58, TSKU, TSPAN9, TST, TTC9C, TTN, TTR, TTYH3, TUBA1B, TUBA4A, TUBA8, TUBB, TUBB1, TUBB6, TUBB8, TUFM, TWF2, TXN, TXNL1, UBALD2, UBASH3B, UBE2J1, UBE2L3, UBE2O, UBR4, UGGT1, UGP2, UNC13D, UQCRC1, UQCRC2, USO1, USP14, USP26, VAMP8, VAPA, VAPB, VASP, VCAN, VCL, VCP, VDAC1, VDAC2, VDAC3, VILL, VPS13A, VSIR, VTN, VWF, WARS1, WAS, WASF2, WDR1, WDR44, XPO1, YARS1, YWHAB, YWHAE, YWHAG, YWHAH, YWHAQ, YWHAZ, ZC3HAV1, ZG16, ZG16B, ZMPSTE24, ZYX
Column: 41467_2020_17033_MOESM6_ESM.xlsx-Sheet1-Unnamed_6
Caption: with which we interrogated a common pooled plasma sample in three full-assay replicates (Fig. **4**)  Supplementary Data 4

Paper: PMC7376165
